Gene lists read by software from the paper's tables and supplementary files (Rummagene). Names were converted to human gene symbols, whatever the organism studied; row order is not kept.

Genes (16): ABCC1, ARPC5L, CAP1, DNAJA3, FEZ2, HAT1, HOMER3, MARK3, MEF2C, NF2, RAB3D, RPS28, SBNO1, SOX13, TPSAB1, WDR83OS
Column: v1.xml-Table_X-Gene_name

Paper: PMC3763871
